Paper: PMC8789167
Source: Rummagene, which extracts columns of genes from supplementary tables. Genes are given as human symbols even where the study used another organism, and not in the table's order.

Column: pone.0261293.s011.xlsx-mRNA-Unnamed_1
Caption: 479 lncRNAs, and 360 circRNAs expressed differentially between D4 and D0 (Tables 1 and **S4**)  The DE genes between D4 and D0.(XLSX)  Click here for additional data file
Genes (1303): HS3ST2, KNTC1, CELSR1, MPPED2, RYR2, CADM3, PNPLA3, ARHGAP15, ZNF428, OGFOD3, CCDC3, FGF1, ACTG1, RPL37, ITPKA, UACA, CADM1, SCARA3, KCP, C9orf72, CDH4, PEG10, NEXN, GLT1D1, KIF20B, ATP10A, FAM78B, FAM13B, B4GALT7, NR1D2, KIF20A, ENTPD3, RIMS2, SNTB2, ARNT2, PPP2R3A, GOLM1, DENND2A, LSAMP, SLC39A12, TPPP, SMIM14, MET, BACH2, MTR, TMEM44, PHF19, SNAP91, LBR, LPCAT2, FZD6, NIBAN1, GALNT5, GARIN1A, SLC41A2, PCSK5, FKBP11, NETO2, RNASEL, ILDR2, TGM2, CEBPD, DMD, MRPS6, ERAP2, SSPN, DUSP1, EGFL7, NUDT2, TAB2, GFRA2, MREG, HSPA4L, SPOCK3, SERINC5, NUP210L, NRP1, TRPC4, RBFOX3, NALCN, TCTN1, ACTG2, TANC2, PRL, DNAH3, CLDN1, ADD3, TSC22D3, ACO1, COL8A1, ID1, ENO2, SACK1H, IFT25, NSMF, B3GALT1, CTHRC1, FABP5, CYP4F22, PKIA, CAPG, ARL14EPL, NDC80, FXYD6, SPP1, SEMA3G, STN1, ANG, MICAL2, DCLK2, IGFBP7, EEF1B2, GIPC2, MYH9, HPS3, PLIN2, RFTN1, DES, SNAI2, FILIP1L, RPS16, MYBL2, CFAP61, TM7SF2, IGFBP6, TRIM9, FDPS, ARHGAP29, LAPTM5, DDAH2, TMEM160, UHRF1, HHIP, HMGCR, PLXDC1, TLCD1, SFRP4, LMCD1, TRPM6, ATL3, LAMA3, CCDC8, CPEB3, BUB1, IQGAP3, NGEF, NXPE3, CCNB1IP1, DCBLD2, CRADD, NOP56, TOM1L1, PCSK9, SLITRK2, DNAJC12, MGST1, SELENOS, CLMP, ELOVL6, ADAMTSL3, ADGRG2, ADD1, IGFBP1, SIX4, ABCC9, CDC25C, EBF4, OVCH1, F13A1, FAM227B, TPH2, MYO1D, DNAAF9, PECR, PAPPA2, PFKFB4, CEP112, IL33R, KLF15, NINL, TMEM200C, FGF10, DHCR7, PPP1R14C, ABI3BP, WNT16, PLXNA4, AGT, SYT1, LTBP1, ST6GAL2, KIF21A, RELB, HNMT, RADX, SCARA5, GOLGB1, KLB, FMN1, BARD1, PTX3, GDE1, ATP1B1, ST3GAL5, KCTD2, CMTM8, GRID2, CD9, NOTCH3, NAAA, PDLIM1, CHI3L2, ADAMTS1, SFXN2, TMEM161B, PPID, ABAT, DKK3, AHNAK, TLR3, PELI1, DPH5, TRNP1, PTPRB, FABP3, RYR3, MEOX2, TPST2, DOCK4, TMED9, MTHFR, LRP8, FGL2, TRAPPC6A, SLC2A4, DNAAF4, IP6K2, KCNG3, SLC37A3, RELL1, NADK2, MYL9, ARHGAP24, SLC7A11, PLCE1, NTNG2, DENND1B, STARD8, MARK1, MYO1C, GAS6, LIFR, SH3GLB1, SORD, CRELD1, RAMP1, EHD3, CLYBL, VIM, PATL1, TLL1, RIMKLB, ACKR4, MATN4, CXXC5, CCND1, CYFIP2, STK4, TPP1, OXCT1, KIF15, BLTP1, FLNC, STK17B, SGSH, ISYNA1, INSIG1, RASIP1, FLNA, ZNF804A, CA5B, ICAM1, BMPR2, SELENOP, NR4A1, DDX56, KIF4A, EDNRA, AHR, MYOF, SAMD4A, GRAMD2B, ATP2A2, TMEM35A, SHANK2, CNTN3, RPS23, GNG2, SCRN1, SREBF1, PTPRF, PI15, MOB3B, MAP3K5, ZFAND4, LSS, VSIG10, CDC50B, CEP290, ANLN, RPS26, ITGA3, LRP11, CAPN8, PLA2G3, SHISA4, LAMB4, PHLDB2, ARG2, NRAP, GFOD1, PLXNC1, SLPI, SLC22A3, C18orf54, TMEM100, CDC25B, PRELP, CABLES1, LGALS2, DYSF, THBS4, SCD, FBLIM1, GLP1R, LGALSL, SLC16A7, ABCC5, NEDD4L, ARHGEF2, ATAD2, CRIM1, PLIN1, ATXN7L1, NPR3, SCN2A, DUSP29, CRLS1, PLEKHO1, FBLN5, PANK1, SESN1, CAPN1, ZBTB20, DOCK11, KLF12, BMERB1, CASP3, FST, CPE, PLSCR1, ICA1, TRANK1, DSTN, PRR5L, PBX1, FADS2, HRK, TSPAN15, SULT2A1, MLANA, SLC43A3, TRPC3, ZFHX4, UCHL1, EYA2, IQGAP2, NAV3, RASL11B, DLGAP5, TMOD1, NFAM1, CYGB, ADAMDEC1, DPT, QTRT2, RPS27, KCNK2, PARVA, TTK, CIDEC, ZNF395, TACC2, MSMO1, LTBP2, MAMDC2, HCN1, DOK5, FGFR2, TFEC, EPHB6, FLRT3, VNN1, NAGK, ADAM12, MYBPH, ASPA, ALDH1A1, PHGDH, DAPK3, INHBA, ACTA2, DHRS7B, CKAP2L, DMAC1, CAMK1D, LBP, KCNIP1, ACSS3, DDX41, PPAN, MYH11, TSGA10IP, DGKG, REM1, POLE, TNFRSF1B, LRP1, RBM18, SLC41A3, MOCS1, RNF150, TMTC1, SMIM8, TDRD7, MFAP5, FSCN2, MED12L, TBC1D8B, CACNA1A, MVK, SEMA3C, SPTLC2, TYSND1, ARRDC3, COL27A1, LPP, DHCR24, SLIT2, MST1R, P4HA1, PDCD4, PROM1, CCNB2, MXI1, PTGFR, SPOCK1, BAIAP2, LSMEM2, ZNF367, CCN5, RARRES1, TTLL7, ZDHHC2, ASPM, PCK1, SH3RF3, SERPINE2, ECM2, MAP1A, PTPRR, RP2, EEPD1, MAP3K8, KLF9, SLITRK6, TIMP3, TRPM2, C7, RGS9, NAPEPLD, ATAD3A, PLCXD3, SUSD1, RNF24, USP53, LEF1, MTUS1, NTS, SLC6A9, ROBO1, ERC2, CAT, DTX4, NFIA, TSPAN18, DMXL2, GPR68, PCYT1B, BMP2, RPS6KL1, ST8SIA1, SCML2, MSH6, SMURF1, PECAM1, LURAP1L, SERPING1, PDE4B, C1orf21, KIFC1, DOCK9, SERPINB7, MLXIP, PTPN6, SEMA5A, SPNS3, JADE1, WIF1, IQSEC2, CEBPA, CCDC112, MAPK8IP2, APOD, MGP, ST8SIA2, FDFT1, ZDHHC14, OLFML2A, ANTXR2, ENPEP, DAPK2, KCNH8, SLIRP, PLK2, MLH1, SYCP2, CASC3, PLAC1, FASN, FAM180A, PELI2, SOD2, WFDC1, PTGER4, DYDC1, ENPP6, ARMH4, RCAN2, MALRD1, MGMT, KIDINS220, MRM1, ADAMTSL1, ABL2, ANKRD60, SNAPC1, CRHR1, PGD, PTGES, TTR, APP, NSDHL, IGF1R, LMOD3, TCF20, SLC2A6, SLC16A2, PCYOX1L, ENOX1, ADH4, C1orf198, CYP1B1, IGFBP2, LDB2, CDS1, NT5C3B, FGD2, PITRM1, PRSS35, LRRC49, MEDAG, WNT2B, CAMK1, ST6GAL1, LVRN, CILP2, CRYBG1, OMD, STMN1, SSR4, CDK15, COX4I2, MINK1, SNAPC5, MANSC1, RGS13, CYP51A1, OCA2, NCAM1, HK1, STYXL1, CD82, PTGIS, ADH5, VAT1, TEAD1, FAM120C, ST3GAL4, RAB40B, SGMS2, SSH1, TRPC7, S1PR1, FAM107A, PRKAG3, SLC8B1, FABP4, IL1A, GLB1L, DEPDC1B, PKNOX2, CPXM2, CCN4, COMP, ADCY7, FADS1, GALNT1, A2M, DEFB123, PCP4L1, FAM184B, NGF, SYT13, SYNC, CD109, NRK, NCAPG, C17orf67, C21orf91, MAP3K14, PCDH17, SLC25A22, KMT2E, CIT, C12orf56, PDE7B, CYP27A1, PEBP4, LIMA1, MMP3, GGACT, PPP1R9A, PCNX3, SLC17A8, GABRA6, BRCA2, HILPDA, ESYT3, ADRA2A, ZFPM2, ARHGAP35, SLC24A2, ANKRD16, FAR2, SULF1, KIF3C, DIAPH3, ABCC1, TYROBP, EPHA10, CORIN, DYM, C12orf43, XPO4, CDC42BPA, SCN7A, ETFB, SMOX, COL4A2, FKBP4, NR4A3, CDS2, JUNB, LPIN1, ACACA, HMCN1, NCOA3, PLPP1, ATP8B1, PTGS1, ATRNL1, NES, TENM4, OIT3, CORO1C, RTKN2, JUP, PRKAG2, LDLR, FCHSD2, PARP14, POPDC1, DHRS3, TMEM244, LYPLAL1, GSTZ1, PARD6B, CXCL12, NIPAL1, VGLL3, SLC44A2, PRR16, CTDSPL, STAT4, PLPP4, FHIP1A, PGLYRP1, SH3GL3, MCF2L2, CDK6, NPNT, IGSF10, ITGB5, DOCK5, TSPAN11, STARD4, ANGPT4, COL15A1, LGMN, RRAD, EEIG2, RNFT2, NR3C2, COQ8A, PLA2G12B, SLC49A3, MAT2A, KIF11, NOB1, TMEM254, TPBG, LANCL3, PTGR1, S100A8, SH3BGRL2, ADAMTS3, GDNF, MCTP1, HDAC9, ANXA4, CDH3, ADD2, GM2A, PPARG, MBOAT1, CA4, ZBED2, GALNTL5, RHOA, KCNS3, PRKRA, CCL19, CLCN6, SLC44A5, ITGA6, GPR176, ABHD5, TTC29, CDCA2, EDIL3, TIMM8A, FANCC, FOS, RNLS, CLEC14A, FMOD, NRG1, SPTBN1, MVD, TNIK, EXOSC4, PRCP, SYNM, SPIDR, STEAP2, RGS2, GOLPH3L, CIAO2A, DPYSL2, MMD, FAM174B, ITIH4, KLHL6, ZBTB7C, ECH1, WDTC1, TEX26, GNL3, ANXA13, FRMPD3, SPON2, ACSF3, KXD1, RGS7, HSCB, RIPOR3, CENPF, APOE, IL1R2, RPL39, CRISPLD2, SAMD14, DSC3, POSTN, PALD1, SMOC2, ATP5ME, FARSA, SHROOM4, CLMN, ZNF704, CPQ, TIAM1, TMEM9, SLC5A3, CENPE, LARP4, CAPN2, CKB, BTF3L4, EHD4, FKBP5, FOXRED1, SEMA3F, NOTCH2, HABP4, VCAM1, VNN2, ARSB, ADGRE3, PSD2, CTNND2, TSPOAP1, TFCP2L1, SLC25A20, MEGF6, PRICKLE1, MSN, METTL21A, UBE3D, AXL, GREM1, CAPN5, IL16, RPS15, FMO1, MAOA, IQGAP1, HK2, NOL6, VPS13C, LPL, TUBAL3, HTR2A, LOXL4, ABTB2, VLDLR, DGAT2, RPUSD2, SPON1, SPSB4, TMEM117, EPHX1, ADAM33, TRAF5, APC, RPL36AL, MPP7, LAMC3, TRPC6, EHBP1L1, PDE1A, GEM, ENTREP1, ADAMTS17, FLRT2, ZFTA, TES, BEND6, TEC, NPM3, SMO, GALT, MYO7B, COTL1, MGLL, ACOT11, CCDC69, PPP1R1B, VASH2, EMP1, TICRR, DLC1, NDUFA11, LGALS3, SYNJ2, ACSS2, ATP11C, CFAP69, IRAG1, CD40, FMNL1, WDR62, TMEM198, KLHL3, NTN4, FBN2, CERS4, ROCK2, CEP128, ACSL3, FLT1, EXOC6, FOLR1, AMPD3, TMED7, TLE4, FN3K, COL14A1, KLHDC8B, RPGRIP1, PFKFB1, ZNF280B, RHCG, ABHD4, EMILIN2, FANCE, LRP2BP, TMEM176B, RGCC, ATP2A3, SPATA9, STC2, AARD, ADAM19, CTSC, TULP1, PAK1, SLC23A2, SHC3, CFAP276, MERTK, SMIM20, SYT12, MAP2, KCNIP4, MROH2B, HS3ST3B1, RARB, IL1R1, SC5D, HERC6, LIMS2, RASGRP3, FLVCR2, FSD1, ARHGAP11A, TUFT1, IGFBP3, FAM177A1, CD47, PGAP1, ITGB3, MAPKAPK2, TMEM163, SLC6A17, FABP1, ADGRV1, RANBP3L, TRH, RSPO2, TTLL1, COLEC12, BZW2, PRKCA, CBX5, ITGAV, LAX1, HAPLN1, ARMC12, AKAP12, ARHGAP10, RASA1, SULF2, HSD17B12, HSD11B1L, CCDC107, CCDC86, ARG1, PDE4D, POLQ, PKD2, WWC1, ROR1, CNN1, NOC4L, SLK, SCARB1, DST, ATP2B4, RASAL2, SULT1A3, RALGPS2, CDON, ITIH3, EBF1, HMGCS1, ANGPT1, TRMU, SLC38A1, CAP1, MAGI3, IGF1, TRMT112, CRYAB, GALNT7, TNFRSF8, NR1H4, SEMA3D, CDH2, CA12, ADAM23, KLF5, RHOJ, SPAG17, STMN2, MILR1, FAM168B, LTBP4, SYNPR, NOVA1, AP3S2, FCHO1, KIF12, ANK2, NCK2, SLC28A1, PBX4, PCSK6, ARRDC4, ALDH1L1, RDH16, PHTF2, CD320, LIPG, CCL27, EMP2, SFT2D2, CRACD, REXO2, PDZRN3, MDM2, KIAA0040, ESRP1, MRPL55, PIR, ZYG11A, ZBTB16, CREB5, TXNIP, CRB1, LDLRAD4, C12orf75, AOPEP, GCK, SREBF2, TNFAIP1, PLEKHA8, PCDH19, EIF2AK3, COX6C, HDAC11, PDGFB, OTUD7A, FAM167A, QPCTL, GJC1, RTN4, S100A12, FAM169A, ARHGAP21, SGO2, PI16, PGF, STRA6, CHST15, SIPA1L1, PLS1, NRG4, RBPJ, HSD11B1, PDCD1, CPM, DDX60, TAPBP, TMEM229A, TFRC, SDC3, NHERF1, BMPER, PC, CYBRD1, SQLE, FRK, CYP4B1, FHOD3, HEG1, GNAZ, CD247, ARHGEF28, STX2, PARD3B, CFAP77, TUBB6, SEMA3B, TPRG1, SLC5A4, RGS1, XRCC5, ACCSL, STXBP1, RRP1B, CD302, ADAMTS18, DOP1B, MFAP4, S100A9, NEMF, GLUL, TGFB1, RNF144B, ESM1, GALNT15, SLC8A1, C9orf85, MMP19, P3H2, FLNB, MMAB, PID1, FBXO32, NOS1AP, PDSS1, CCN3, C4A, FAM167B, SRGAP1, TSPAN33, TLN1, SLIT3, PRSS12, THBS2, TP53I11, CACNA1D, MGAT4A, TXNRD2, TSLIG1, DDAH1, KLF7, ADGRG6, NAV1, MPDU1, MTURN, TRABD, PEA15, ECE1, GSTK1, CASP7, TENT5B, USP54, ADAM28, TG, MYLK, SERPINB13, S1PR2, NDUFB11, PIK3IP1, RESF1, ZSWIM5, LMOD1, NT5C, IQCB1, SHCBP1, CDCP1, PLSCR4, GABBR2, NBEA, LAMC2, RCAN1, NUAK2, TMEM61, S100A4, SLC35D3, ZNF608, PRXL2C, CCDC80, CYP7B1, ACAT2, E2F1, CCN2, ANKRD44, SFXN3, SLC4A7, ST6GALNAC2, CXCL14, GAB2, VCAN, MCTP2, RPL26, NPAS3, CCL2, MAP3K20, KCTD12, ADAMTS6, CSPG4, IL18, ERG, SH3D19, CCDC160, FGF19, FZD1, SLC4A4, REV3L, COL4A5, CGNL1, TOX, TGFBR3, NPFFR2, IL1RAP, TMEM205, ABHD10, RGMA, SERTAD4, PCK2, CHP1, HS3ST3A1, RPS21, LIAS, TNFAIP2, CLEC7A, EDAR, SYNE2, NPC1, VASH1, ANGPTL4, HORMAD2, HIF1A, PTCHD1, ADORA2B, PDCD1LG2, PALM2AKAP2, MAT1A, MATN3, CCL11, IER3, EEF1A2, MMP17, DKC1, RGS21, RAI2, ITGB4, ANKRD37, ALKAL1, CLMB, CABLES2, GRIN3A, ELAC2, GNAT3, PDE4DIP, KCNMA1, NAA10, SSH2, RIOX2, TULP3, MYBL1, CALR3, LOXL1, PRTFDC1, NT5E, IL17D, RPS6KA1, SORBS3, PNP, SLC5A6, SMC1B, PPFIBP1, PITPNC1, KERA, KIF5C, NTSR1, PPARD, C1orf185

Column: pone.0261293.s012.xlsx-mRNA-Unnamed_1
Caption: 192 lncRNAs, and 439 circRNAs expressed differentially between D8 and D0 (Tables 1 and **S5**)  The DE genes between D8 and D0.(XLSX)  Click here for additional data file
Genes (545): KLF9, CKAP2, E2F1, KLF10, BTG2, ADORA2B, KIF4A, TPH2, LRIG3, OMD, MYH11, SNAI2, UHRF1, CCK, GM2A, A2M, RACGAP1, CYFIP2, ELL2, CAVIN4, TMPRSS7, MCTP2, CIC, MGST1, AASS, MSRB1, CALR3, RAB40B, MTUS1, PCYT1B, PDGFB, SH2D3C, ELN, WWC1, SOD2, ZSWIM5, CYP4B1, CNN1, CIT, FLNC, CSRP1, CDCA2, H2BC11, SCARB1, LSS, CLDN1, LYPLAL1, UCHL1, CDCA8, PBX4, IER3, PLA2G3, SLPI, SREBF2, GRIA3, XPC, PLK2, SLC17A8, PCNX3, PGD, TIMM29, COQ8A, GGACT, CDC42EP3, LMNB1, NGEF, CCDC69, SPOCK3, GAREM1, HMG20B, SPP1, RGS7, MYO1D, ARHGEF28, TMEM164, PHF19, ASPM, CDCA7, SDC4, NRG1, STC1, ACSS3, PDGFRA, ROR1, PCLAF, TTK, PDE10A, NDC80, FREM1, CCN5, PSD2, HKDC1, POSTN, LAMA5, GPR68, GNG2, ANKRD44, C3, ZNF367, KIF20B, PDCD1LG2, PI15, SLC28A1, TMEM176B, EEF1A2, CKAP2L, S100A1, CDKN1A, HSPA4L, FAM216B, MELK, ERRFI1, PC, S100A2, ILDR2, WDR37, SYK, ANXA4, KIT, KLHDC8B, MCM3, FLNA, CCDC190, PLAU, ACAT2, LDLRAD4, NR4A3, MRGPRF, TSPAN18, VCAN, HMGCS1, SLC38A1, FABP3, PDE7B, DUSP5, SOX8, KCNH5, GRIN2B, C2, EHHADH, RNASEH2B, CAT, MEGF6, THBD, BUB1, LDLR, ANLN, SH3BGRL2, QRFPR, SC5D, MAF, ATAD2, RPS6KA1, ZBTB16, TNIP3, LTBP2, TXNIP, CP, DTWD1, PLD5, RNF144B, MYBL2, MDM2, MET, SHC3, NGF, NSDHL, DHCR7, SLC41A1, CENPF, DDAH1, SLC18A1, SCG2, DES, LRP8, SPON1, ADAM28, PCP4L1, CDCA7L, ZFP36L2, PCDH17, CLMN, CA4, CXXC5, BEND6, SEMA3E, TSC22D3, INMT, PTPRB, UBE2V1, PLIN2, ALDH1A1, H2AC11, FMO1, NCAPH, DLC1, BACH2, KNTC1, MOB3B, RFESD, ACKR3, C1orf185, FHL3, TMEM163, LPCAT2, ARRDC4, TACC2, MYBL1, INSIG1, CPM, AMBP, MDGA1, MEDAG, ACO1, ACTA2, SLC27A2, TGFBI, OCA2, CCNB1, MASP1, ACKR4, MGLL, PRDX6, WIF1, HECTD2, LDB2, FDPS, NADK, PLCXD3, VASH2, RGS2, SUSD4, SLC25A1, NINL, CLEC1A, FASN, KCNIP4, TNFRSF1B, AREG, BTG1, KIF20A, NAAA, CDH8, SCD, NUF2, GBE1, CCDC191, RHCG, MAP3K20, SH3RF3, CFAP300, NCAPG, DNAH3, PIK3R1, IL17RD, TRPM6, HNMT, SUN2, TFRC, AXL, HES1, LPIN1, RFLNA, LIAS, FOS, ACACA, NPFFR2, ZBED2, PDLIM7, HSPG2, STK17B, SACK1D, DIAPH3, DRC8, TOP2A, JUNB, LAMC3, PCSK1, MMAB, MSMO1, TGFB2, VCAM1, SESN1, LIPG, GNG11, FBN2, SESN3, SERPINB13, MRPS6, SERINC5, H2AC15, PEBP4, CPE, PCK1, HECW2, PIMREG, DLGAP5, ARHGAP24, TRPA1, PCYT2, NAPEPLD, KLHL6, CCL2, FBLN7, ADAMTS19, MYL9, POC1A, TYSND1, NR4A1, TFPI2, POP7, LRRC9, NPC1, FZD1, RGS5, ANGPTL4, TNFSF15, MGMT, B3GALT1, HSD17B7, MMD, S100A4, SGO2, GCK, PBK, TIMP3, VRK1, ELOVL5, CXCL12, LCA5, GFPT2, NUDT14, GNAZ, MCF2, CENPN, LOXL4, GPCPD1, CRY2, STARD4, IQCB1, PLN, PNPLA3, PRICKLE2, PLEKHO1, CYP51A1, TUBB6, ITGA6, ADAMDEC1, PDE4B, ELOVL6, FABP1, CCDC3, SQLE, ATP8B4, ACLY, TET1, MAOA, ADAMTS6, RNLS, COLEC12, FDFT1, NFATC2, CCDC68, DHRS3, RARRES1, KIF22, ITIH3, KIF12, JAG1, MAPKAPK2, SPAG5, NFAM1, NR4A2, STMN1, POLQ, PCK2, CAMK1D, NAV3, UBE2QL1, EXO1, DLL4, EBF4, RBP1, NPR3, TNFRSF6B, TGFB3, DOCK4, NOL4, TICRR, MFSD12, TP53INP1, CTNND2, ARNT2, AK5, DGCR2, GABBR2, SLC2A6, HMOX1, KIF18A, GPX3, TTR, HMGCR, PAX3, TNFAIP2, ARHGAP11A, COL3A1, DUSP1, CAMK2B, PDLIM1, ACSS2, FXYD6, RCAN1, KCNK2, LANCL3, CENPE, SLC6A6, COTL1, HS3ST3A1, SHCBP1, PEA15, ATF3, IGSF10, PI16, STEAP2, WFS1, TRPC7, TMEM215, SCARA5, CXCL14, PDCD4, SRGAP3, VWA3A, UROC1, PCBP2, VWA5A, C7, CD247, TPM2, PTPRK, FKBP5, MCM2, SREBF1, ICA1, ALDH4A1, TMEM100, CELSR1, NFIL3, MICAL2, IL1R2, ARHGAP15, RHOA, ENTPD3, PFKFB4, DHCR24, BMP2, PKP2, PDE4D, IL31RA, FSD1, C17orf67, TM7SF2, RUSC1, RBMS3, PGM5, MLANA, KIF15, EDNRA, SRPX2, TRHDE, LRGUK, FHL2, EGR1, PANK1, RAMP1, IGFBP6, RASL12, ARRDC3, RFTN2, PPP2R2B, HMMR, LPCAT3, SULT1A3, FGF10, FADS2, ZMAT3, CRADD, ABLIM3, MVK, GASK1A, ESM1, LGALS3BP, MBOAT1, DEPDC1B, KIFC1, GALNT18, THBS4, BLM, CD302, TPPP, TGFB1I1, MCM5, IGFBP3, LPL, PTGIS, LURAP1L, KIF11, PCDH19, MND1, CCNB2, SMAD5, SLC4A10, TPX2, ZNF608, EPHX1, ENPP6, ENPEP, PEG10, PCSK9, ECE1, ABL2, TNFSF9, MAPK8IP2, ZNF24, DYSF, RESF1, WNT2B, ADGRG6, SHISA4, DPYSL2, KLB, ACTG2, ADAMTS1, SLC5A3, ARHGEF26, DEPDC1, LOXL2, CCDC160, STC2, NTS, UBE2L6, MVD, CLDN11, FAM178B, LMOD1, FADS1

Column: pone.0261293.s013.xlsx-mRNA-Unnamed_1
Caption: 126 lncRNAs, and 304 circRNAs expressed differentially between D8 and D4 (Tables 1 and **S6**)  The DE genes between D8 and D4.(XLSX)  Click here for additional data file
Genes (370): TPM2, FXN, GAREM1, PTPN6, GREM1, FAM180A, TMEM215, MRAS, KCNK12, CDCA7, DSC3, LOXL1, NBEA, SLC16A7, PITRM1, CASP10, DKC1, FHOD3, FKBP4, ATP1B1, RPL37, HYKK, AFTPH, DAAM1, LGMN, PLA2R1, DNAI7, SULF1, CEP290, GASK1B, NT5C, CLDN11, INHBA, DDAH2, NT5C2, ADAMTSL3, SNAI2, SLC6A2, TWSG1, RIMS4, KCTD12, ADGRV1, C3, SLC8A1, FYN, GLP1R, RPS17, SFRP5, TRMT61A, CD74, DLG2, GALNT18, RGS5, MAMDC2, UBE2V1, LRIG3, PI16, ALDH16A1, LAMB4, DENND1B, CLASP1, KCNK13, ATXN7L1, CUBN, CSMD3, PPIP5K1, ACSL1, FRMD6, VWF, PGM5, MATN4, MMP19, GRID2, TOMM40, EDIL3, MYO10, ETFB, MGST3, SYNJ2, VWA5A, CYFIP2, ADD1, BMERB1, PKP2, MEDAG, NR3C2, RBMS3, SELENOS, CD320, CGNL1, RPS15, ATP10A, DOP1B, CYP4B1, FAM120C, GLUL, RGS4, USP53, VPS41, ITGB5, TGFB3, PTPRR, RPS23, S100A8, SIGMAR1, ABCA13, SFRP4, CDS1, EDAR, ENTPD3, NOTCH2, DOCK11, SLC49A3, NT5E, USP43, MTSS1, ITGB3, IGFBP5, ELL2, SNTB2, ZBTB16, KCNH5, NIBAN1, NFATC2, CCNB2, ANGPT4, TCF25, PLD5, SLIT2, RFXANK, NEMF, SPTBN1, MASP1, CCL19, GALNT1, PKDCC, TG, ECM1, RGS22, NALCN, PDGFRA, SLC4A4, SERPINE2, SMAD3, ZBED2, CMTM8, CCN4, TIAM1, IL18, ATRNL1, PLEKHA8, TNC, PARD3B, LTBP4, MATN3, PDZRN3, CCN5, MMP3, CTDSPL, KIDINS220, ALDH1L1, HCN1, SUSD4, GGT5, KLF15, DYM, OLFML2A, NFKBIA, DGAT2, OCA2, PPM1H, FZD6, JAZF1, DST, SPP1, ADAMTS19, TNFSF9, ZDBF2, ADGRG2, KDM7A, OVCH1, KLHL3, EBF1, COL15A1, MLXIP, CAMK1D, TMTC1, CCK, SMURF1, NETO2, NOCT, SMOC2, SNED1, MAP1A, TFPI2, LIFR, MET, CFAP300, PPP1R14B, MMP16, IL33R, FLNB, TRMT112, CCND3, P3H2, PCSK1, CIDEC, RIPOR3, RPS9, TMEM44, COL6A3, DSEL, FMN1, NIPAL1, CASP3, PLCE1, GPNMB, ARHGEF40, SH3D19, EEF1B2, GABRB1, SGMS2, ERRFI1, PALM2AKAP2, TNIK, ELAC2, LRRC9, FIG4, SLC44A5, SRGAP1, PTX3, PGM2L1, HILPDA, SPON1, PLSCR1, SV2C, PTGFRN, ABI3BP, GFRA2, RANBP3L, PLN, KIT, SERPINE1, HPS3, ZC3H10, NR1D2, XG, ZNF24, TECR, FANCE, SHROOM4, S100A9, ADAMTS1, PAMR1, CDH2, TSPAN11, FN1, FKBP5, SYT13, HSD11B1L, ARHGAP10, LRIG1, SPATA6, NAA11, BLTP1, TGM2, POSTN, DGKG, KIF5C, LVRN, GALNTL5, LSMEM2, ACKR4, GRM8, CRYBG1, S100A2, TIMM29, PPP1R14C, ITGA11, TEC, TIMP3, PLXDC1, GNG11, PCSK6, GEM, RGMA, ADGRG6, CYS1, SNRPE, GALNT15, S1PR1, FBXO32, TSC22D3, CCDC107, TOM1L1, MCM5, SPOCK3, STAC, COL14A1, KCNIP1, ANK2, SEMA3C, RPL39, RGS7, MYOF, EYA2, LYZL4, ATF3, SMARCA1, FAM167B, DGCR2, BICC1, COX6C, PPP1R9A, AMPD3, TRH, RORA, HES1, RIMS2, PLSCR4, RGS21, SERPINB6, ATAD3A, CDK14, TRPA1, PPA1, SLC1A3, EPHA3, HORMAD2, F13A1, LDHB, DEFB123, VNN2, SCRN1, DAB1, NID1, RASA1, RAP2B, OPHN1, JADE1, RALGPS2, SLC5A6, TNFSF15, ACCSL, AHI1, PLCXD2, EIF4EBP1, BHLHE40, PATJ, AK5, LGALS3, RPLP2, ARHGEF12, NDUFA11, MOCS1, FUCA1, COL8A1, APP, S100A12, MCTP1, SH3BP5, C12orf75, GRIN3A, ROR1, ST6GALNAC5, SLITRK6, IL1R2, SH3RF2, LRRC8C, MAOA
